Paper: PMC12116990
Gene lists read by software from the paper's tables and supplementary files (Rummagene). Names were converted to human gene symbols, whatever the organism studied; row order is not kept.

Column: 41538_2025_443_MOESM1_ESM.xlsx-Supple_Table_18-Supplementary_Table_18_Mean_of_human_proteins_in_fecal_content_over_study
Genes (179): ABCC8, ABTB2, ACE, ACTA1, ACTB, ACTN2, AKAP9, ALDOA, AMY1B, AMY2B, ANK3, ANXA1, ANXA2, AP2S1, AP3D1, AP4M1, APC2, APOB, APOD, AQP1, AQP9, ASAH2, ATP6V0C, BDP1, BRCA2, CASQ1, CCDC59, CD109, CD177, CD9, CDHR2, CEL, CHD9, CLCA1, CLCA4, CLYBL, COPA, CSN2, CSRP3, CTRB1, CTRB2, CTRC, CTRL, CTSG, CUZD1, CYYR1, DCTN1, DDX42, DEF6, DEFA1, DEFA5, DMBT1, DOP1A, DOT1L, DPEP1, DPP4, DSCAM, DYRK3, ECPAS, EEF1A1, EHMT2, ENPP7, EPS8, ERMP1, EYA4, FAT3, FBH1, FCGBP, FHL1, FHL3, FITM1, FLRT1, GLI2, GP2, GRN, HADHA, HBB, HELZ2, HEXB, IGF1R, IGK, IGLL1, ITLN1, ITLN2, JAGN1, JCHAIN, KCNH7, KCNJ8, KCNK2, KRIT1, LDHA, LDHC, LHX2, LIN7A, LTN1, MEP1A, MEP1B, MGA, MLH3, MNX1, MROH7, MSH5, MT-CO1, MUC13, MUC2, MUC5B, MYH1, MYH2, MYH3, MYH4, MYH6, MYH7, MYH9, MYL1, NAA30, NLRC5, NPM1, NTF4, OBSCN, PANK1, PDPK1, PGAM1, PGAM2, PGK1, PGK2, PHB1, PIGR, PLS1, PRB2, PRB3, PRB4, PRG2, PRSS2, PRSS3, PRTN3, PYGB, PYGM, RBBP8, REG1A, RNASE3, RPA1, RPP40, RREB1, RTL3, SCN2A, SCRN2, SERPINA1, SGCE, SLC44A4, SMR3B, SP1, SPAG1, SPIN3, SPON1, SRCAP, STAM2, STT3A, SYNE1, SYNE4, TEX29, TFF2, TFF3, TFG, TMPRSS15, TNNI3, TNNT3, TPM1, TPM2, TPM3, UBA1, UBB, UBTD2, UCN3, USH2A, VNN1, WDR17, WDR19, XPO4, ZG16
